Paper: PMC11224688
Source: Rummagene, which extracts columns of genes from supplementary tables. Genes are given as human symbols even where the study used another organism, and not in the table's order.

Column: jat-31-1005.nxml-Table_3-Gene
Genes (5): MTTP, SAR1B, APOB, ANGPTL3, PCSK9
